Paper: PMC7718461
Source: Rummagene, which extracts columns of genes from supplementary tables. Genes are given as human symbols even where the study used another organism, and not in the table's order.

Column: mmc1.docx-1-Protein_name
Genes (269): S100A11 ADGRG1 CTSS RGMA ALDH3A1 ACVRL1 ITGA5 PLXNB2 LGMN SDC4 CEACAM5 CHI3L1 PON2 IL1RN ANGPTL4 CLEC4D CD300C ASAH2 IL16 SLAMF1 GCG AXL PRSS8 LRP11 BCAN CSF1 IL6 ALDH1A1 CA6 DDR1 THBS2 CCL4 CA5A TNFRSF11A PXN CFC1 KITLG OMD ADGRE2 IGF2R OMG AIFM1 VEGFD CLEC6A EFEMP1 APLP1 CDH2 C2 SELE SMPD1 COL18A1 NADK TREM1 AGR3 FCRL1 WNT9A F11 LILRA5 SEMA3F CXADR AGRP CXCL10 NPDC1 PGF CCL3 VEGFA CADM3 C1QTNF1 TNFSF12 SCARB2 IQGAP2 VSIG4 APEX1 NOS3 CD300LG TUBGCP5 CD48 SKAP1 ITGA6 RET CD5 IL18 NFATC3 FETUB HNMT CLEC4G APOM KYNU FSTL3 SPON2 COLEC12 GDF15 CCL21 TGFBR3 MARCO HSPG2 CD163 MOG ZBTB17 PLXNB3 LILRB5 FBP1 IGSF3 HAVCR2 DDAH1 MRC2 TNFRSF1A AMBP CES2 GUSB LILRB4 PGLYRP1 GALNT10 CTSD GAS6 TNFRSF6B CCL19 TMPRSS5 IL10RB TNFRSF13B PRCP CD74 TRRAP SIGLEC10 TNFRSF10A CD59 PODXL2 GLB1 CD4 IGFBP7 ESM1 WFIKKN2 GAL CES1 CPM AZU1 SIGLEC6 RTN4R LAMP3 CCL20 CLEC7A IL1R2 CXCL13 TGFA SERPINA7 MASP1 INHBC SELPLG NOMO1 THY1 GALNT2 NCAN CCL2 OSM LPL CCL7 RARRES2 IL12RB1 ADM CD38 FAS LAIR1 MATN3 MMP12 CTSZ SEMA7A ADAM8 TGFBR2 IL33 CALCA MMP9 SEZ6L VSIG2 IDUA ADGRG2 TIMD4 MPO HSD11B1 ANGPT2 LEP SSC4D ACE2 CA14 SIGLEC7 PARP1 FGFBP1 EGFL7 ITGA11 NINJ1 CD300LF HAO1 PON3 TNFRSF10B CEACAM8 AREG PAMR1 EGLN1 DLL1 TNFRSF4 CRTAC1 CCL15 MMP7 CTSO TNFSF13B CDCP1 CD83 WFDC2 FCGR2A CLSTN3 SULT2A1 MFGE8 CCL16 MSR1 F7 GHRL SCARA5 ERBB2 NTRK3 IGFBPL1 SERPINB8 HAVCR1 SIT1 PLAUR NCF2 LILRB2 XCL1 FURIN TYRO3 CST3 ICAM1 EPO NGF EFNA4 ITGAV TIMP1 ACAN RELT IFNLR1 CD79B REN ENTPD2 SIGLEC1 EDAR CCL18 PVR MVK TNFRSF1B CCN1 STC1 PCDH17 ENPP7 TPP1 SERPINA5 CLUL1 TMPRSS15 CD28 PRELP FABP4 HGF MET NMNAT1 CHL1 CXCL8 NAAA CRH LILRB1 IL5 LXN THOP1

Column: mmc1.docx-3-Unnamed_0
Genes (51): PCDH17 VSIG2 CTSH CDHR5 ERBB2 LRRN1 ITGB2 IGFBP2 COL1A1 ALCAM FCN2 MUC16 ALDH1A1 IRAG2 CPA2 CNTN1 THBS4 IGSF3 C1QTNF1 SPINK1 UNC5C SEMA7A TFPI AMIGO2 CA5A LEP FAM3B FAM3C NTRK2 PTPRJ RET GDF15 CDH2 EPCAM REG4 ICAM1 REG1A WAS GUSB ADGRG1 MMP1 SLITRK2 DLK1 IGF2R AREG LDLR LTBR TFF3 SELE IL18R1 CDH5
